Source: Rummagene, which extracts columns of genes from supplementary tables. Genes are given as human symbols even where the study used another organism, and not in the table's order.

Genes (12): MAP2K4 PREB STAT2 TMEM109 FHL2 RAB11FIP1 MPHOSPH6 RHEB H2AC20 ARHGAP1 EIF2B1 MCRS1
Column: pgen.1004575.s002.xlsx-Sheet1-Set_of_21
Caption: >2, or >6, and biological significance, we identified candidate transcript-phenotype pairs for 80 genes (**Table S1**)  Genes significantly associated with clinical NF1 phenotypes. Filtered transcripts with putative phenotype/expression correlates (“Set of 80”); transcripts for qPCR verification (“Set of 21”) and qPCR-verified transcripts (“Verified 7”) for each of the six quantitative traits. qPCR-verified genes are shown in blue font.(XLSX)  Click here for additional data file

Paper: PMC4199479
